Paper: PMC3750280
Source: Rummagene, which extracts columns of genes from supplementary tables. Genes are given as human symbols even where the study used another organism, and not in the table's order.

Column: 1477-7525-11-135.nxml--PDI
Caption: other instruments, we linked items in all the instruments to the ICF categories (Table **6**)  Linking of the items of the FPQ scales, FIQ-G (physical scale), PDI, SR-G and DSA-G to the ICFPDI7PDI6PDI1PDI3PDI5PDI4PDIPDI2
Genes (4): PADI2, PADI3, PADI1, PADI4
